Paper: PMC13801775
Gene lists read by software from the paper's tables and supplementary files (Rummagene). Names were converted to human gene symbols, whatever the organism studied; row order is not kept.

Column: v1.xml-Table_2-Gene
Genes (33): P4HA2, PLOD2, CTSS, COL1A2, COL18A1, COL2A1, COL3A1, COL11A1, COMP, MMP9, COL4A1, COL1A1, COL25A1, COL9A3, ACAN, ASPN, COL4A4, LAMC2, COL6A2, MMP3, CTSB, BMP1, LOXL2, COL4A5, COL14A1, SOX9, COL4A2, COL6A6, P3H2, COL5A3, COL15A1, COL11A2, COL8A1
